Source: Rummagene, which extracts columns of genes from supplementary tables. Genes are given as human symbols even where the study used another organism, and not in the table's order.

Genes (7): NR0B1 POU5F1 KLF4 NACC1 ZFP42 SOX2 MYC
Column: NIHMS408596-supplement-tables_1-8.xlsx-Supplementary_Table_1-Table_S1
Caption: an extended ES cell regulatory network (as detailed in Ref. 21 and updated in **Supplementary Table S1**)

Genes (292): DAZL SUPT3H BLM DSCC1 CCNB1 MNAT1 TCERG1 TNNI3 TRIP13 CDT1 TCL1A RASL11B ATIC ANXA2 TRIM28 BMP4 SOX2 PRNP BIK HSPE1 ZFP42 TP53 GEMIN6 PSIP1 LSM4 PHC1 MCM4 TBX3 NACC1 TRAIP EXOSC3 FEN1 PHB1 MYB PHGDH CENPE CASP9 GTF2H2 PRMT5 PLSCR1 EXO1 TERT ZFP57 DAXX STXBP2 NUP153 SIRT1 HSPA9 POLD2 TGIF1 DPPA4 ERBB3 TK1 TMPO SETDB1 ANP32A CCNA2 LSM5 HSPA2 ESRRB NR0B1 CASP6 PAK3 PFDN6 MATK ZFX CCNB2 SNRPD1 BUB1B NTHL1 NFKBIB TOE1 MUTYH PHF10 CCNE1 APEX1 PPID HNRNPAB RFC4 RFC5 MSH3 DHCR24 RAD9A PSMA3 FBL CEBPZ RUVBL1 DAZAP1 AURKA SSB POLQ MCM6 POU5F1 SNRPE HSPD1 EWSR1 COIL TNFRSF8 HMMR VASP DDX11 SALL4 PSMD11 STRBP COPS3 SNRPF MYC AATF HMGB1 VAMP8 PLPP2 GPRIN2 PCYT1B ARID3B NUP50 RFC3 PA2G4 GOT2 PRMT6 TARBP2 GNL3 SNRPC GMPS MYBBP1A TCF3 GRB7 SNRPB MYBL2 SOCS3 BIRC5 NR5A2 SYNCRIP PMF1 MCM5 HDAC2 EPPK1 CRIPTO MCM10 PARP1 UNG EXOSC9 BCL2 WDR77 JARID2 HSP90AB1 DCTPP1 MRPS12 POLR1D BAK1 GEMIN7 FBXO15 SMARCAD1 HMGA1 POLR1C FBP1 PNN PXN REST GDF9 WRN POP7 WRAP73 TCOF1 LSM7 RPA2 STX3 CTBP2 CDK1 RECQL4 WEE1 SNRPA SEPHS1 LIF ELAC2 SMNDC1 CDC25C RPA3 SMAD1 PAK1 MSH2 FOXO4 NLE1 HSPA8 LSM3 AURKB MRM3 MCM2 MBD3 FGF4 PMAIP1 SMARCC1 RCHY1 MTHFD1 GADD45A GMNN KLF4 PELP1 BYSL LCK PTMA SIGLEC5 SPAG5 UNC119 ACTA1 HSPA14 COPS6 CDK7 RPP40 NPM1 SLC19A1 RFC2 CHEK1 MCM3 NOLC1 CKS2 ERCC5 PPM1B NPPB KAT7 TPX2 POLD1 KPNA2 NME1 CDA HSPH1 ANXA3 RMND5B ITGB3BP NTAQ1 SET FUS DHFR MRE11 SP1 SNRPN PTPN6 XRCC5 RAD54L LSM6 ARL4A SOCS1 STAT3 MBD2 APOE CDC7 U2AF1 BCCIP PSMA6 CXADR PBX1 CHAF1A PASK OTX2 PSME3 MSH6 ARMC6 RBM14 NUDT1 NUCLEOLIN ANAPC1 RAD51 SMN1 PIAS2 PCNA HNRNPK EXOSC7 KIT GAR1 DNMT3B HDAC1 POLG2 FUBP1 CTNNB1 KPNB1 SUMO1 LSM1 POP1 STIP1 WDR5 WDR33 EXOSC8 CCND1 PPAN RBPMS RND1 FKBP3 POP5 CHEK2 PFN1 RPA1 CKS1B DPPA2
Column: NIHMS408596-supplement-tables_1-8.xlsx-Supplementary_Table_1-Unnamed_1
Caption: an extended ES cell regulatory network (as detailed in Ref. 21 and updated in **Supplementary Table S1**)

Genes (1296): MPHOSPH8 ST7L NPTN STAMBP BICDL2 MUS81 ARHGEF5 PDE5A PKD1 STAB2 ADORA1 PARP3 TRPC4AP RHOJ TNNC1 NDUFB7 B4GALT4 GNPTAB PAFAH1B2 GINS3 CREB5 GPAT4 CGREF1 BANP MIF4GD PLCL2 APBB3 ANO10 ACVR2A SUMF1 TGFBR2 VASN RAP1GDS1 ANXA4 SEC22A RFX6 BFAR CASKIN2 AZI2 CLK1 TDRD7 INTS6L RPS6KA4 OGDH SULF2 MRPL16 LATS2 PEX2 PLPBP GLIPR1 F8A1 ABCD3 EML3 TMEM88 SLC35C1 SH3YL1 CLIP1 EIF2AK4 SNX33 ZNRF3 MKX RNPEPL1 TMBIM1 FBXL17 TNFAIP3 NUDT18 ACTG1 PRKD1 L3MBTL3 MTARC2 STX18 MFN2 SLC35A5 ITGB1 ZC3HAV1L TYRO3 OSTC ACP5 ZC3H7A IKBKB PIEZO1 B3GAT3 OAF ABHD13 SLC30A10 TMEM14C BRAF KIF1C NEU3 HEATR5B PAK3 TRMU EPB41 VKORC1 ITGA5 ABHD1 MSRB1 DUSP16 USF2 SLC24A3 ADGRA2 PRICKLE3 STAT5B TEAD3 GNS EFCAB7 RNH1 P4HB SLC39A2 FNIP1 RELA ILK CUTC CPOX CSRP2 FYRD1 DGKQ PGLS B4GALT3 GPR146 SLC39A13 HS6ST2 CLN8 CYB561D1 ASB8 RYK THAP2 ITGAV NAPG VRK3 MAST3 ERLIN1 CABLES2 PPP2R1A SLC25A37 NFATC1 ABHD6 PLOD3 CCBE1 RAD51D ATP6AP2 NUCB2 ARFGEF2 TUBB6 POFUT2 TMEM9B CBLB PATJ PIAS1 PRKCE SMAD1 ATXN1 FBXO4 APH1A IFNL2 VAMP2 ULK2 MAPK8 ZYX HINT1 B3GALT4 PDIA5 RAPGEF2 FBXL12 DNAAF5 TUBD1 FAM3A SLC25A24 IRX3 ANKRD39 CRYAB USP32 LRP2 PAWR CNDP2 WDR90 RNF121 TMEM44 SENP7 EME2 PRKACA SETD7 MITF PRDX4 FBF1 SMARCD3 DBNDD2 AKAP5 MMGT1 GEM TRABD PARVB TRAF3 ACAD8 AMOTL2 SLC36A1 RENBP SREBF1 ANAPC1 LAMP1 HUWE1 TRPM7 INSR TMEM51 STIMATE BRWD3 ARF4 SEC63 SLC30A7 GNE LMO4 TNFRSF1A LARGE1 PPOX USP29 ALKBH8 BET1 PBX2 SPCS1 CPEB4 EMID1 LONRF1 GPX8 OTX1 USP24 MAML3 REEP5 MECP2 CCDC120 BAG3 DHRS11 INSIG2 AK3 TCEAL9 PLA2G15 MAP3K12 ZNHIT6 RECK CMTM8 DPP8 PRUNE1 CHPT1 TNPO2 ZFYVE21 SRMS SLC30A4 LRP10 SNX19 BLOC1S4 USP2 TGFB2 UBE2V1 RIN3 PLPP4 OGFOD1 FAM3C MAPK8IP3 KCTD20 SH3D19 PHLDB2 DENND2B SLC35A3 EHD2 CD2AP PPM1D ABCF3 TPM1 BTBD6 NCSTN DLD MPZL1 DCTN2 DHX57 DNASE2 BTD SALL2 FHIP2B RCSD1 GOSR2 SEMA4C OSBP MMAA GK5 MAP3K3 TIMP3 RABEP1 RBM20 GPR137 CBX4 NCKIPSD AMPD2 EPN1 CYP27A1 GNB1 TGFB1I1 ANKRD23 DENND5A PARP11 MAP2K4 SLC35G2 HGSNAT ARHGAP22 TBC1D1 EHHADH PTPRA SUOX SCYL1 ZDHHC6 GREB1 CD14 ATXN1L OTULINL TMCO1 CAPN10 NDUFS7 FRS2 TCEAL8 TIMP1 TMUB2 STARD13 CYP46A1 SPCS3 PDPN BLTP3A CD63 PDCD6IP MYO1E LPCAT3 EGR2 TMEM165 CTDSPL TMEM9 ERP29 KLB CKLF TMED4 ATG16L2 PIP5K1A PARD6B EPN2 USP27X MTHFSD TUBGCP6 DSTN FOXJ2 NAT2 TXNDC12 COBLL1 BAG2 RNF26 TMEM120B ARPC2 F7 HIVEP2 CCRL2 TMEM63B PFKM ST3GAL6 WNT7B ARID1B TSPAN3 USP47 KRI1 FOSL2 WFDC3 KIF21A TBC1D31 RASA2 PPP1R3B MPZL2 AMOTL1 FBRS SLC25A30 HACL2 COMMD3 TRAPPC10 ZNF276 PROK1 GLT8D1 VPS8 GSTCD ARHGAP17 NAA60 ARMCX3 TMTC4 SH3BP5 DPM1 SEC24A LSM11 DENND2A FNDC3B RCN3 MERTK LZTR1 TOP1MT CSGALNACT1 PRDM6 SLC35E3 SH3PXD2B SHF BRPF1 AP4B1 WDR54 RRAS2 TMA7 KGD4 DCXR TNFAIP1 FBXL8 CAPN6 CDKN2A GAB3 EXT1 SPINK2 LIPA HIPK1 LCP1 FBXL19 ROBO2 SMAD3 ESRRG NT5C GRIP1 GNAS SOAT1 CNPY4 SAT2 LAMP2 FMNL3 BAZ1A HYCC1 CDKL5 CTSD ARFIP2 CXADR RTL5 PSEN2 WDR13 CASP6 B9D1 MIA3 RNASEH2C FBXW8 ARFGAP1 POGLUT3 ARFIP1 TRAPPC1 PPP2R5A LYSMD1 LAMB2 SLC23A1 TEC LIN7C EFEMP2 HGD SLAIN2 RGL1 SHD ADCK2 NT5C3A BET1L CLK3 RPL17 ATP6V0A1 RAB6B TXNDC15 SLC22A17 SMPX GALE DCTN6 SLC38A1 BIRC7 ARHGAP27 HPS5 ACBD3 KAZALD1 CS SLC36A4 INPP5E BMAL2 PGGT1B ZBTB4 BACH2 ARF3 ASAH1 ZMYND11 PRRG1 DOCK5 IQCE ALG12 NRP1 LGALS7 TRADD VRK2 ASB1 VIT ZHX3 ACER3 POFUT4 GDF6 RCCD1 TXNRD2 MYCBPAP TMEM86A BCL2 PLSCR3 TAPT1 ATG4A GPX3 POGLUT2 SLC12A4 ALG5 UBA52 SLC5A3 RFXANK CERT1 SLC5A2 HMOX2 IFNAR2 LBH PEDS1 ITPKB NSMF FIS1 BOLA3 RHOD POFUT1 FAM149A CIT IRF2 RYR2 EHD1 MYLIP PEG10 SUMF2 CGRRF1 KDELR3 DUSP8 RASSF3 ATP1B3 FRMPD1 TIMP2 ATP2A2 LAMA4 NMB CALD1 SERP2 LXN AP1S3 SAR1B CCS STXBP5 TMEM167A SUCLA2 ST3GAL2 ZKSCAN3 E2F6 GALNT2 FKBP9 PTPN21 LRP8 MCOLN1 HDDC3 ERN1 SPNS2 NBEAL1 CLASP1 RUNDC1 ZDHHC12 RNF43 PI4KA BECN1 GYG1 CSNK1G3 SNX4 SURF4 LPGAT1 TCEAL6 ME2 VPS13C GBA2 ABHD8 ASCC3 SERPINE2 CSF1 SDCCAG8 ALG6 PRKAA2 RPN1 MAMDC4 SPNS3 DNAJB2 NUCB1 APOE KRT18 KIF1B MEIS1 MARVELD1 IFNGR1 SIX5 SNX32 EPS15 DPY19L1 RPN2 LARGE2 LRP4 RCOR1 CRAT TANK ACP2 AGO4 DONSON ROM1 RHOQ ARL16 TMEM108 RHOG PIK3C2A CREB3L2 NEU1 NPFF SNX14 MFSD11 SEC13 ARSB TMEM175 AMFR SLC35B3 AGFG1 MTPN FBXO46 GAK CASP8 PLD2 CNIH1 WDR86 SLC23A2 SARAF RTN3 CREB3 ANKRD44 PIGK LIG3 TIMM10B APCDD1 CUL4A APAF1 SEC11A MAGED2 SNX25 TBCEL CCDC47 ZBTB46 KRTCAP3 BMPR2 HMG20B PPT2 PPME1 MYCBP2 SVIL ABCA3 TM9SF1 VAPB SIPA1L1 EFNA3 HSP90B1 PDIA3 EHBP1 NCAPD2 TCF12 INVS SLC26A11 SPOCK1 FBXW9 HDLBP P3H2 ARL6IP4 ATP6V0C ADAMTS9 TIFA GSK3B TMEM129 LHFPL1 PGBD1 SRPRB CTSZ SNX7 BOC ELAC1 RNF128 NME2 ARHGAP21 RRBP1 CDC42SE2 QRICH2 SCLY EPDR1 CD164 CHD2 XRCC2 RBM4 ADO YIPF1 KLHDC8B CD151 RINT1 MEF2C ITFG1 GAS2L3 PCGF5 TMEM140 LIN7B UNK LTK MYO1D TEK FIGN CRACR2A CORO1C LCAT UQCRH SCUBE2 BBX ARHGAP29 LMAN1 KLHL26 MROH1 MYO1C CLCN5 NOMO1 FOXB1 MTMR6 PLA2R1 BCL9L SMARCA2 NDUFB2 SNRK VPS4A ACSF3 MANSC1 REEP3 KCTD13 CPT2 SLC27A3 ITPKA CDC42 SAP18 MYCBP SSR3 GPR173 HSPB2 CNOT6 BICC1 MAGED1 CERK RAI2 MVB12A PIGG TMEM109 PTPRS PHLDB1 DYNC1I2 CCM2 CPZ PLS3 RSAD1 RGS16 PBRM1 ARL4C SEC23A BNIP2 ARL1 SPCS2 GGA2 PPP1R13L IRX5 LTB4R2 TERF2IP HS3ST3A1 LRRC38 WNT9A ZHX2 CD177 STRA6 CDC50A ST7 GORASP2 SELENON VPS37A CDADC1 RNF181 ITPRIPL2 FKBP1A MAFK ARFGEF1 DGKG PRTG CERS2 RFFL DNAJC1 MICU1 MTRF1L TSPAN14 SATB2 BRI3BP HOOK3 DNAJA4 DNAJC22 FHDC1 CLCN2 SLC25A44 ANXA9 GPC4 USP3 GABPB1 LDLRAP1 MAP3K11 TRAF4 PCED1A ELOVL1 CNN2 GALNT7 RCN2 JAK2 FOXS1 PRRG2 ST3GAL5 RAP2C SURF1 JUN GAA SLC35F5 MPC2 HSBP1 CLIC1 ISL2 ARL8A HOXC4 SMAD4 HOXA5 WNT11 GFPT1 WDR5B ATG2B SLC35A2 SGSH GDE1 ATP1A1 DHRS13 AKAP9 TMED8 SLC9D1 SIRT2 KIAA1217 TMBIM6 SLC3A1 LRCH3 TNFRSF12A EXTL2 HDHD3 PCGF3 RAPGEF6 PLXNA1 KRIT1 ITGB3BP SLC30A5 CD55 CORIN ALS2CL TMEM123 IP6K2 SLC43A1 KCNQ5 PLOD1 BIVM XPNPEP1 MCFD2 TTC9 APP CDKN2C TM9SF4 NRN1 PRKG1 SC5D RCBTB2 SCYL2 COA3 SLC16A9 MLEC RHBDF1 SLC9A1 SFXN1 RTCA GLTPD2 SSR1 TPST2 CCDC80 CALU PDGFRA SREBF2 RNF103 CCNT1 SH3RF1 ROBO1 ZXDB EVA1B PTPN14 GRAMD1A BCAR1 F9 ARHGEF17 TICAM1 SHROOM3 ZBTB7C DCUN1D1 NTN3 SLC25A51 BASP1 PSEN1 NMNAT1 PRKAB2 SPARC SLC1A7 TBC1D24 RAB43 CDKN2D ARHGAP10 C1GALT1 CUL7 ENPP1 AP2A2 RABL3 ZCCHC7 TMED5 SDC1 WWTR1 PRLR UHRF2 MAN2A1 LIMCH1 AGAP3 TSPYL2 CHMP2B PPP3CB FAM174A CFL2 MTCH1 NDRG4 BCL2L12 HIPK2 EDN1 GALK1 GRAMD2B PACC1 PLOD2 SLC9A6 EGF GPR180 RCN1 SLF1 GLB1L APH1B TMEM18 FST MLLT1 MINPP1 PEX5L TLR7 REM2 SLC25A4 CLK2 FLVCR2 USP6NL CRTC3 TCN2 MYO9B CAMTA2 ADPRS SYVN1 TCF25 HPD GGCX HACD3 GTPBP8 ZNF319 PRKD2 CDC42EP2 B2M ROMO1 CITED1 SERPINH1 LAMC2 STXBP6 DIP2A SNAP23 ARL2 NT5M DYDC2 TBC1D8B P3H1 HSDL1 CNTN4 SERTAD2 PKDCC ATP6V0B PTPRM PARVA SLC1A5 TXNDC5 TRPM6 SSR4 SPRY3 NFKB2 RILPL1 NDST2 ERCC5 SOS2 YOD1 SNX21 TLR3 ATP6V0A2 YIPF6 TCTN3 NR2F1 PITPNM2 PIAS3 SCYL3 CRLF3 KRT8 SLC35A1 EEIG1 B3GAT1 HS1BP3 FAM171A1 TMED2 SOX9 PRSS8 MAGT1 LIPG CTNNBIP1 HOPX SH3TC2 PRKX TPP1 SEC24D CDO1 SYS1 ATXN7L1 OSBPL9 IGFLR1 ABTB2 ABHD4 ELOA RUNDC3B SPHK1 MICAL2 NSMAF TCAF1 IQCC DNAJC10 AHCTF1 UST TIRAP ATP9B LRRC45 IGF2BP3 ARFGAP3 DTNBP1 DNMBP NCOA2 COP1 DVL1 OAT EDF1 YWHAB COL4A1 ERGIC3 PXN S100A7A RAD9A PDIA6 ARL10 TSPAN5 NR6A1 COL27A1 YAF2 CHST14 SAV1 OSBPL8 BZW2 WDR91 NUDT7 TPM4 RAB31 CARHSP1 CPT1C RNF217 EEA1 FKTN PPP1R16B NXPE4 SOCS5 ELMO3 NT5DC2 SELENOM GPKOW SNX24 BMPER NAGK NID1 TM9SF3 KIF3B GORASP1 VAMP3 GMPR2 G3BP2 TMEM135 DUSP22 RPL13A SAMD8 KCTD7 MAPKAPK2 IQSEC1 XPNPEP3 FGF10 LETMD1 CD200 RETREG2 RHBDL1 DUSP10 RPS6KC1 DAPK3 CPNE8 WASHC3 HS2ST1 GATA2 FOXL2 QPCTL IL10RB IGF2 EXT2 MSX2 MRPS6 SPOCK2 USP45 MAN2A2 ARCN1 ADRA1D TLCD5 TCTA B3GALNT2 C2CD2L MAN1A2 TGFBR3 SAMD4A KLHL2 RPLP0 ENTPD5 RHOT2 PPIB RILPL2 EPAS1 PRR14 PDXDC1 NRIP1 INPPL1 CFLAR NFIA MALT1 ROCK2 NRCAM ORAI1 CHN2 NAXD MLX ACO1 INHA BLTP3B ROR2 ADAT1 PLPP6 RAB11FIP3 TMEM37 CIZ1 COPS9 FABP3 AIPL1 DDAH1 XBP1 INMT HOXC6 TMEM198 NLGN2 AMMECR1L CMTM3 SHARPIN ZEB2 LANCL1 MARK4 TNFRSF21 PPP1R11 DPP4 STAG2 B4GALT2 RNF215 STT3A MEX3D FHL3 RETREG1 PEX5 EBPL ETS2 TPP2 FLRT2 SMYD2 CYTH1 RAP2A ELMOD3 ATP6AP1 LMBRD1 SPRR3 TM2D1 ABHD5 PPIC CDC14A RIT1 EFR3A EDEM1 CALR UFSP1 ZDHHC17 RAB3A KCTD16 ADCY6 TRIO WDR7 IRX2 CAMK2D GPR137B VPS26C SLC25A11 SLC4A2 C1GALT1C1 BIN1 PHPT1 ATP6V1E1 SCMH1 ITGB1BP1 RIPOR1 IER5 SLC35B2 GABARAP GNG10 MYH10 CLDN9 ANKRD13C DEPDC5 SLCO3A1 RAB13 FADD DCUN1D4 PEG3 PTPN9 PPP1R3D APPBP2 TMBIM4 TMEM128 TRIP11 CERS6 TRAF2 ARHGAP1 NR2C1 ZIC1 SP8 SLC30A6 SYDE1 BAHD1 SLC16A1 UQCC1 SMURF1 GTPBP3 GNAI3 TULP4 PARD6A POLK FAM131A NIPBL FOXC1 PIP5K1B CD274 ZDHHC24 UBQLN2 LACTB VKORC1L1 TBX18 ERBB2
Column: NIHMS408596-supplement-tables_1-8.xlsx-Supplementary_Table_1-Unnamed_2
Caption: an extended ES cell regulatory network (as detailed in Ref. 21 and updated in **Supplementary Table S1**)

Genes (1846): ARL6IP4 LMAN2L LGALS3 CDH24 ATXN1 FBXO32 DHRS4 CYTH3 ARHGAP6 SP6 RHOC AP1G2 FBXW11 FLT3 TGIF2 FAABTP LMAN1L MSX2 RHOG MAP3K11 SLC6A4 CXCR4 CPAP SCN1B PRICKLE3 CSK EMX2 PDXDC1 CYB5D2 P4HA1 TMED5 ACTB PARVA LHFPL6 SPRYD3 AGFG2 ARHGAP27 PIK3CB RSAD2 NR6A1 RNF128 RAB3GAP2 MYCBPAP ARHGAP21 NAPA COMTD1 ZWINT PTBP3 CIBAR1 ITGB5 GNAZ ELF1 ITPKC PHC3 ARL4C RASSF6 ID1 ENPP5 TXNRD2 BHLHE41 ACP2 RALGPS1 HLX LYPD2 ACVRL1 RELL1 SOX8 RASSF4 USP15 MTCH1 KLK6 MTIF3 ANXA4 TNNC1 CAPN7 PDE10A SLC67A1 PAFAH1B1 CAVIN3 EDEM1 EFNB1 LMBRD2 NCOA6 FLT1 TNF UCHL3 KRT7 RETREG3 FLVCR2 MCOLN1 MAP3K5 KANK1 CAVIN1 SMARCD2 ACTA2 CHCHD1 KLHL30 DNASE1L3 SNX25 CASKIN1 CATSPER2 LDLR RASGEF1B MYH10 CRLF2 CYP2R1 SORBS1 PRDM4 LONP2 LRRC3 RMDN2 MBD2 CNN2 VTCN1 PLEKHA3 PPP1R13B SERPINE2 EIF3G RASA1 RELL2 SHC4 CNN3 ERRFI1 SOX9 SIDT2 MYBL1 DNTTIP2 LAS1L RRBP1 VGLL4 NPC1 WIPF2 ELMO3 FXYD3 ATOH8 UBE2E2 PDCL3 ARID3A CASKIN2 ANXA5 SLC16A4 PLXNA1 PODN NDST2 PSEN1 IFNA1 TRIOBP ASAP1 PRRG2 NDUFB2 SLC37A2 FAS AP2M1 CD99L2 ABHD5 DTNBP1 GPSM1 PRAMEF12 ETS1 FOXF2 GTF2B PCDH1 PITX2 POGK POMGNT1 LIPG FIP1L1 HCFC2 ARPC1B PCSK1N IPPK HFM1 ABCB9 BDH1 CTBS BLCAP ENTPD5 ZCCHC2 CRIP2 CDA ANKRD52 TDRD7 NPPB IER5 TBC1D2B BICD2 EHD1 PHLDA3 TAX1BP3 TEC DEPDC5 GPR146 SLC25A4 CRTC3 NUDT16 NAGK NRIP1 NCK1 USP6NL UBE2J1 TNFRSF10B VDR DCTN4 ESRRA DMRT2 GSN SLC36A4 JMY FOSL2 PAF1 TMEM33 TAF10 TCF20 NDUFV2 LATS2 GNAS ZDHHC8 RUNX1 ST3GAL5 TMBIM4 PRKD2 MYH9 CLK4 EIF4E3 ACSL3 ELOVL1 STARD13 IL17RC BNIP2 CEP95 OSTF1 ZCCHC13 DLG3 SRC WWC2 RASL10A SCARF2 PTPN21 TNFAIP1 NOTCH2 ZXDC ABCA5 LLGL2 TSEN34 CDC42BPG TPI1 CPZ FAM151A MXD1 SLC25A29 IRGQ SHB LY96 ATP6V1G1 BAZ1A MVP ADAMTS15 DOK4 TBK1 TBX15 JAZF1 PPP1R13L LIMA1 RALBP1 PCDH18 CPTP PHLDB1 BST2 TRPC4AP ENTPD1 SLC25A43 SYNJ1 RTN1 FABP3 SLC10A3 USP2 OTUD5 PDCD6IP SLC22A23 TPM2 METTL9 TEAD3 RGP1 KRT82 CHRNA2 MYL6 NPNT PTX3 ENPP1 GPC1 TBC1D8B ATP6V1F ERLIN1 SPECC1 PDLIM2 EPN3 SLC28A2 TUBA8 VASH2 PTOV1 PSMD2 HM13 AMMECR1 INPP5F CLN8 SLC9A1 BIRC3 HPGD LTO1 STK24 BHLHE40 PTK2B VCPIP1 PTPN4 ILK TMEM116 MFN2 PLA2R1 FHIP2B CYTH1 WDR26 BEND6 SEMA3C KLHL29 AKAP13 DLD ADGRG3 FOXJ2 ALPK1 LRCH1 RBMS3 CTSL CHMP2B BAHD1 TTBK2 LRRC8E BTG2 TENT2 AQP3 TGM2 MRPS7 DMRTC1B CD109 TMEM102 SLC5A6 RD3 SH3TC2 EHHADH LTF GRAMD1B FGD6 LIMK2 TMCC1 FHIP1A ITGA11 SVEP1 STAMBP CHST2 NAB1 ETHE1 BRAP TRIB1 LRRC8A WNT7A RFLNB TPM1 FARP2 GRHL2 PDCD6 CALD1 CGN CPLX3 LYPLA2 KBTBD2 RBMY1A1 OSBPL3 GFRA3 RETREG2 PPP2R5E LETM2 VCL TACC2 RAB13 TMEM140 ADM AGRP DYSF PATJ IRX5 MAPK8IP3 SEMA3F HACD3 B3GNT4 BMP6 ANAPC1 CLIP2 KLHL28 STX18 ASAH2 ACTG1 MARVELD3 RNF103 GOLGA3 FURIN REEP5 ZFAT PTPN11 FAF1 FMNL1 USP32 ZIC1 CREB3 OCM CACNB3 ILKAP SERF2 USP48 TXNRD1 GNPDA2 SPINT1 NMNAT1 DENND5A TMEM62 COMMD2 TULP4 PLK3 ANKRD50 GNG5 ARFGAP3 RRAGC RBM20 SRP14 TGFA ASB13 ITPRID2 TREX1 MTARC1 C1QTNF6 RB1 HDHD2 BAG2 PHLDB2 BACE2 MBNL2 PPARGC1B NAGA ARHGAP10 PIK3CA FBXO27 PLPBP SAMD14 S100A11 ARPC2 TMCC3 SPTY2D1 DYNC1I2 MEGF9 GNAI3 FLII OFD1 SLC35F5 GRB7 OSBP2 PRDM2 PLAU SGSH GBP2 MSN CRYAB SDCCAG8 ZPBP STXBP2 CDC42EP1 HSPA4L JPH2 RAB33B ACTR3 STX17 FHDC1 WNT4 SACK1H PIGK CR1L CTNS FILIP1L DPYSL2 SCAND1 PRLR UBE2O DHRSX CAPN2 CLEC7A MGAT4A S100A13 MDM4 IP6K1 ANTXR2 TMEM164 CDKN2AIP ZBTB10 RELA PSME3 AGL PIEZO1 PAQR4 PI16 PWWP3B SDCBP HYAL2 TMED4 SCNN1A CNKSR1 FOXS1 MLEC RNH1 SERPINH1 MTF1 PAPSS1 CUL3 RTN4R ATG3 UBE2H TMEM128 DLK1 KDSR SLC35B3 TEKTL1 DSC2 MASP1 PDZK1 VPS26C EFNA5 GLA GRAP INVS DUSP11 PDGFRA RNF144B SLC24A3 HSP90B1 SMOC1 CSF1R DNM2 IL10RB DMKN SLK UGP2 RCOR1 AGO2 DAGLB TRPV2 RAB11A IGF2 HS3ST1 TIMP3 MICAL2 RABGEF1 SLC8B1 TM9SF1 CCT2 ZBTB22 FAM13B MYO1H PLCG2 ZUP1 SERINC1 ADGRG1 WIPF3 ANXA1 NKIRAS1 SLC4A1AP CHMP4B DENND2B BEND7 OSGIN1 MBNL3 DOCK9 ERO1A RHOD AFAP1L2 PITX1 UBQLN1 TRADD EIF2AK2 TNS4 AEBP1 DUSP22 GABRD TRAPPC5 AMMECR1L USP40 DHRS13 S100A14 PTPN14 RAPGEF2 RGL1 AMOT TAOK3 CCDC93 CD9 CCDC50 PDRG1 MLLT1 PLXND1 IKBKE CLN3 SOWAHC SNX33 MAD2L1BP PPM1D HOOK3 USP31 WDR81 ASS1 GALNT3 SLC37A1 MLKL SLC38A6 PTGER3 TRIM15 RPS6KA4 HPS5 ROCK2 SPIN1 PRICKLE1 MSL3 IRF6 CSRP1 MAP4K5 CLIC1 GLIPR1 SYNE1 RARRES2 AP2B1 PTK2 TMEM123 GPR137B TRPM6 KCTD17 G3BP2 PDCD4 S100A5 MRPL3 TAPBP GAP43 STAM2 OSBPL8 RALGDS QPCTL SMC5 HPS6 VWA5B2 AMOTL2 PCGF5 SCAMP2 FZD6 GPN3 ITPKB BSG RTF1 E2F7 CORO1B DAZAP2 RANBP2 CARD14 ENTPD7 NPAS4 CEP112 ALG5 WDR91 KREMEN1 CCM2 KPNA6 PLEKHM2 ATG4A PDLIM1 RNASEL CRTC2 SVBP SLC67A2 OVOL2 SEC11A KCTD9 MAP4K2 ZBTB34 LRP5 HSPG2 MMAA ZGPAT PMP22 CCL2 DAP TOR2A BTBD16 FAM149A SLC39A1 SPRR2E DPP8 HNF1B STIMATE ESD ARRDC1 RAB35 PALM2AKAP2 SDC4 ADRA2B TIRAP BTBD1 EVA1B ACTA1 RAB3IP DPF3 PTGR2 EHBP1 SLC22A1 FAM174B SSH1 TMED2 RYK RCAN1 ARHGAP8 ANKRD13A PEG3 AFAP1L1 IRS2 APP SNX7 NINJ1 IRF2 DDR1 CHST8 SLC30A4 DBNDD2 MTMR1 CARD10 MICU2 MARK1 GDF9 MGLL MFHAS1 CDKN2B ID3 CTBP1 HIC1 CPD BCL2L1 LZTS2 GALE INPPL1 E2F8 DNASE1L1 B3GNT8 LYN CLSTN2 UBC ZC3H7A GJB2 KIRREL1 FBXO4 FAM107B CAV1 LRP8 GLRX5 GM2A STX11 NPDC1 ZFAND3 AGO3 SGPP1 MEIS3 LDAF1 RNF114 DYRK2 ROMO1 HMBOX1 LNX2 ARL8A G6PC3 WWP1 E2F6 FOXL2 TUBB6 PIGZ LGALS8 MFSD1 FEZ2 NENF PRKCA SLC39A5 TCAP DNAJB1 HRC PLEKHG2 RASA2 RAB12 TRAPPC10 GPS1 CGRRF1 CACNA1G ARPC3 VRK2 NSMF RAB32 ANO10 CCDC120 RDH10 MAST2 ARHGEF16 TMEM11 PITPNM1 PIGC UBE3A AFMID WBP4 MRPS34 MAN1B1 MFN1 IFNAR1 ZFR2 NAGPA CCDC97 GRAMD4 GRIP1 TXNDC11 SLC30A7 OLR1 INPP4A ANKRD45 TMEM106A RFK ADH1A FHL3 SEC61A1 MED4 HSPB8 LYSMD1 SIN3B EGFR MARK3 MAP3K2 RRM2B TRAK2 PPP1R21 ADAM19 GRPEL2 GATA2 FBRS SDC1 EPS15 AKT1 LMNA EMP3 MXRA8 SLC6A8 SLC7A8 SYAP1 FLNB NPAT LRRC8B GKAP1 SACK1F TIMP2 PBRM1 CAST MMD VAX1 PPARD RDH11 STAP2 CLDN23 PDK2 STRA6 AKTIP LMF2 TACSTD2 DGCR2 PTPRM SH3RF2 APH1B HSD11B2 RAVER2 PKP2 KIF21A UGCG CYP17A1 EPS8L3 SRR JADE3 NEK6 RAB10 CMTM4 NRTN BBX HECA TMEM129 C1QTNF12 ATP6V0A2 F3 AK5 PLCL2 MBD1 FUT8 MFSD11 CAP1 SFT2D1 MEF2A SACK1B SERPINE1 CAB39 HSF1 RIN3 PI4KB UBA5 PLXNB1 PRKCD CAPN1 FMN1 IRX3 PTPRA KRT18 PDGFA MICALL2 PPP1R3F ERN1 ARHGEF6 SLC16A1 TJP1 HPS3 PDE6D SERINC2 GBP6 EFHD2 IRX2 HMOX1 SH3RF1 LONRF3 CDKN1C SLC26A2 APLF VPS37B TOMM70 ZKSCAN1 ITGB1 GOLGA1 MAPRE3 PIK3C2A MYO1D PLAUR RBMS2 CORO2A MINK1 DCTN1 DVL3 JUND DUOXA2 MPP1 SLC39A7 TTYH2 ZYX CD82 SLC22A5 MYO1E SCARB2 CPNE8 SCNN1G DSP LYSMD2 SLFNL1 NUDC COL12A1 ATP5MG ZFAND2A SLC4A2 SSR4 FYRD1 AQP9 ZNF276 NRCAM RNF216 HIF3A APH1A SLC38A1 LITAF UBE2E1 KMT5A SPRR2G HIVEP2 PTCD1 LGALS7 TICAM1 UBE2G2 PIGP LHX5 SLC46A1 PPFIBP1 CRLF1 WDR1 PACSIN2 NEDD9 TIFA MAGI3 ACTR10 FAM131A IGFBP6 SLC25A51 MPC2 F2RL1 ATP11A UBB ATG2A SOST KRT19 GADD45G PPP1R3D COL4A2 SHROOM1 ARF3 UNC13D UNC50 MCU CLIP1 BMPR1A GNB2 AP1S3 NRK ST14 DSTN PLCB2 POLDIP3 UBE2Q2 BANP PLAC8 IPO4 PDGFB RERE CPNE7 HOMER2 GATA3 AHCTF1 SNX13 AGO4 TAGLN LIPA ETV6 SLC35E3 EMC9 ANKRD17 P4HA2 TMEM120A LSP1 CDC42BPB CIB2 SDR42E1 ADCY7 GGPS1 LCP1 HOXB4 GPAT4 RBBP7 SEMA4D CSF1 SLC9A6 HEG1 EXO5 RHBDF1 TNFSF9 TTBK1 TAPT1 LRRN4CL PCYOX1 CPEB4 MFSD6L CUX1 MTFR1L IFT25 RB1CC1 VAV2 MXD4 CREG1 SEC24B TMPRSS6 SLC5A3 HTT USP49 TCTA RNF214 APPBP2 TMEM184A STK39 VASN ATXN10 LZIC BMPR2 GNG12 MAP3K8 PIAS1 ACOX1 CHST1 NCOA2 MTMR4 ST3GAL1 ANXA7 LRP10 CCDC69 TMC4 WAPL HUWE1 ARL8B SLCO2A1 LPGAT1 SETD2 EZR ZDHHC7 DEDD2 ARHGAP22 CLDN7 C1QL2 ITGAV CERS2 ANKRD1 LRRC41 GPR50 DNMT1 ALAS2 CABLES1 APPL1 TAP1 MARCO DUSP9 SMARCA2 OPTN EEA1 CD44 PREX2 LASP1 SLC1A7 STK10 MICU1 SNX9 OSBPL5 WNT9A SNX1 SLC25A10 GSAP SRI XYLB ACAT1 TRRAP PSTPIP2 ERP27 ATF5 NUDT18 USP47 LRRCC1 BCOR CD63 COL8A1 SLC31A2 SLC38A4 REC8 PHRF1 KLF6 FASLG RBMS1 BAIAP2L1 SPART KLHDC1 CBX4 TRIP6 SENP5 ACBD3 CHST5 ITGB3 FBXO46 USP27X SNF8 SENP2 KDELR1 HMGXB3 SLC37A4 EXOC5 SSH3 HEPACAM SNAP29 LRRC8C METRNL OAF SLC22A15 MED13 ST7L GPKOW BCAR1 RFLNA TGFBRAP1 FHL2 COMP KLHL22 SGCE STON1 SHOC2 EIF3L PNRC1 NXPE4 TXNDC15 MEN1 SGCB SMAD2 PDE4DIP ZBTB33 SCT HIPK3 EPS8L2 TET3 PAK2 FBXL5 PSMB11 MBP VPS33A ANXA3 PIGG AHCYL1 SVOP TOLLIP PTPMT1 ARHGAP1 TMEM204 DNAJB6 CDCP1 AP3M1 ZCCHC14 MEIS1 LHFPL1 PLOD3 ZBTB7C SERPIND1 RAB11FIP4 ELAC1 YIPF1 REPS2 ST3GAL2 ZDHHC9 SLC35C1 SLC35A5 CHST14 MED12L IFI35 SEMA6A BTBD9 PIGM QSOX1 PRSS16 GMDS ZBTB6 CSDE1 LTV1 RARRES1 RILPL2 AMFR GLI3 BCL9L COL5A1 PXDN ZNF319 CTSZ NNAT STXBP5 BLOC1S5 ATG7 ZDHHC3 PEX5L PODXL TJP3 SIRT2 CMKLR2 ERP29 FKBP2 TMEM109 FERMT2 MGAT1 SNAPC1 NSMAF LHX2 PRKCH LZTR1 NIN IRAK2 KRTCAP3 CEP170 DIRAS2 ETFDH SSH2 SLC22A3 STX2 PPP1R3G MIB1 LXN ACER3 MTMR6 CLTB CMTM8 ACP5 NUMA1 ARF4 SLC35E4 ZFAND4 TRERF1 ARF5 PIGU NTS CSGALNACT1 ASL HSPA1A IFI30 JAK1 CDC42EP2 STK11 TPST2 TMOD1 TMEM127 HGSNAT GLT8D1 NFKB2 TCIRG1 COL23A1 ANO6 NDRG1 RHOB ATF7 CLTA ATAD2B RIT1 HSPA1B RALB RAB43 GNS TTL IL17RA MEGF6 PARD6G FXR1 RNF11 SMOC2 CRB3 DOLK FGD3 TMBIM6 CAV2 KALRN CLN5 PHACTR4 SARAF TMEM63B SLC23A3 SLC1A5 KCNQ1 TNFSF15 IFIH1 AGAP3 CFL2 TPM4 IFNAR2 CBL SMPD1 PRG4 NUDT7 ANKRD13C PSMD4 DCN ADK DNAJC1 AURKAIP1 SEC24A TTPAL ZSCAN29 LHFPL2 RAP2C LSR ERMAP MGAT4B MAPKAPK2 VAMP8 PRMT2 FNDC3B SDSL NDC1 RTP4 COG1 MGAT2 ACP3 CLPTM1L IGFBP4 KCTD21 DYNC1LI2 DLG5 FADS3 MRTFA COBLL1 ARAP2 COTL1 GAS7 L3MBTL3 PLA2G15 ZXDB RNF139 ITPK1 LGALS1 CTPS1 SURF4 GBP3 CC2D1A SCYL1 SLC38A12 CAMSAP1 JAK2 MYD88 TLCD3A NWD1 GBP1 ARIH1 PKDCC B4GALT3 DDX17 SP3 ADA GMIP CIC KCNS3 TLE3 CCDC86 CHST11 DERL1 POLN TNK1 RNF215 IL1RAP SLC16A13 RASSF7 FKBP15 POSTN SLC5A8 ERI1 TRAPPC3 RXRA ARHGEF17 SEMA3E SH3BP5 DOT1L GLMN HIC2 CXCL16 DUSP14 PHKA1 KCNK6 CSTB TTLL10 TPCN1 VGLL3 UXS1 RGMA HPSE MAN1C1 OBSL1 DLGAP4 PEDS1 CERT1 EXPH5 MIDN RNF43 CASD1 DOCK8 NSUN3 DVL1 RASL11B PRR13 REPS1 CCDC33 ARHGAP18 OSBPL7 BEST3 SH2D3C CD164 SLC9A7 GLIS1 PURB SH3PXD2A ARFGEF1 FCHSD1 TRIO EHD2 FLOT1 B3GNT2 NT5C PTPRS MAFB CD28 SURF1 KLHL42 BMP1 HERPUD2 ATG4D MRPL14 LRRC14 CERS5 OSBPL10 APBB1 IL13RA1 CCT4 DUSP8 LOXL4 SH3BGR SETD7 PPL MED17 ING2 SRGAP2 INSR IQSEC1 IMPACT CLIC4 CHRDL2 DCUN1D1 SPSB2 HSPB2 EME2 GAK DAAM1 DUSP10 CTNND1 COMMD7 SACK1G PCBD1 SCAP TMEM65 POLR3D GNAI2 TOB2 DLX4 ARHGAP20 DACT1 HP1BP3 NKTR AAK1 CRIM1 PPFIBP2 HTR1D SIRT4 HECTD1 CD248 TAGLN2 SPAG9 CLU SNX3 CDADC1 PERP SLC25A23 LACTB FARP1 NOX4 ELK1 MPP7 FUCA2 CAMK2D ANXA2 DUSP5 SLC15A2 PNMA1 TMEM9B PCDH12 SELENON PPT1 PLPP2 EMC3 HIF1A SLC25A24 ABCA3 CDK5 FMO5 MAEA NR2F2 PAN3 ITPRIPL2 FAM174A TMEM87B TNFAIP8 DKKL1 USP43 CAMLG SLC44A2 BMP8A POLD4 BDP1 SLC39A6 TSG101 S100A6 LPP PSME1 ANKFY1 TBC1D16 OTULINL NPR2 WT1 TOR1AIP1 ELF2 LGALS9 GCNT1 PYGL PAQR7 IL2RG PLXNA4 BATF3 TMEM106B PRKCE TOP1MT ATP13A3 RAD9A DNAJB2 LIMD1 P4HB PPARG CDIPT RND2 ZC3H12C LMOD1 ARHGEF5 WDFY3 B4GALT7 RC3H2 PRSS23 COX5B TGFBR3 ETV3 BTD PRDM6 NDST4 SEC22A KRT8 TMEM14C SENP7 PCSK7 MOSPD1 COQ10B HNRNPUL2 NCK2 MET PHF14 OSMR BIN1 PAPSS2 SH3GLB1 FRK SH3TC1 IDH3B DLX2 AKAP5 TMED3 SHISA4 CMPK2 JAG2 GRK4 CHST13 ANO5 PRSS12 RNF208 PRPF8 SUOX FEM1B NBL1 GTF2F1 ATP6AP1 IFFO2 AIFM1 ADAM10 MAFK RNF13 TBC1D10A RPAIN CMTM3 NHSL1 CASP4 ANKRD44 PLXNA2 SUPT5H MFAP3L PCED1B HBEGF FICD CHSY3 PIP5K1A ADCK2 PSMD3 ATP6V0E1 NUCB2 HCLS1 KLK4 PDIA3 EHBP1L1 ADAM8 DPY19L4 DAXX NAXD CTDSPL FLNC LGR5 SGMS2 ERGIC2 CTTNBP2NL ZHX3 CLINT1 CDKL2 BTBD7 THAP11 RNF217 GBE1 WNT2B CCNE2 FAM120B ANAPC4 GREM2 RNF19A CDH1 NTF4 SRPRB SLC28A3 SLC35A2 DLK2 SAMD4A TMBIM1 AGPAT4 PIP5K1B COL16A1 MAP3K1 SYVN1 SLC12A4 LRRC42 CCDC80 ARL10 ARAP3 SLC2A1 TNS2 SOAT1 SAT2 GNA11 RAP1B SH2B2 TTLL5 XIAP SNX4 MLXIP CCDC122 ITPRIP MAOA CASC3 FXR2 BACE1 DNAJC5 GAS2L1 PRR14 LETMD1 PEX26 ISCA1 CCL25 VPS13C CREB3L4 GABARAPL1 MRPS6 MKNK2 CLK3 ANKIB1 NDEL1 ZMIZ1 GRAMD1C PHACTR1 ACADL SEC62 HYAL1 HTATIP2 DRAP1 PIBF1 TMEM37 SCYL2 SBSN BAP1 SMPDL3A RAC1 ST7 VSX1 SYNGR2 HOXA1 LIF TFRC MSRB3 TMEM41A RNFT1 FHIP1B YAF2 ATG16L2 TRIM25 TMEM218 LYPD6 CD274 PSME2 TBC1D2 TMED10 ACTN1 RBM38 CPEB2 CCDC71 USP29 ARHGAP29 ATPSCKMT MAL BST1 IL2RB SNX14 ANKRD33B STX4 RAMP1 UBE2J2 LAMA4 BAG3 DNAJB14 RGS16 PALM COL4A1 B2M CCDC92 NIPA2 AGPAT3 MTHFSD CEP63 KLK1 ZDHHC14 MARVELD2 SYP WSCD2 PLEKHO1 CASP8 SMCHD1 RC3H1 DFFA TXNL1 USP25 LRFN4 SNX6 CDC16 VGF
Column: NIHMS408596-supplement-tables_1-8.xlsx-Supplementary_Table_1-Unnamed_3
Caption: an extended ES cell regulatory network (as detailed in Ref. 21 and updated in **Supplementary Table S1**)

Paper: PMC3507454 (part 1 of 2)
